Paper: PMC1867817
Source: Rummagene, which extracts columns of genes from supplementary tables. Genes are given as human symbols even where the study used another organism, and not in the table's order.

Column: 1477-7827-5-17.nxml--Gene
Genes (10): HSPA8, MSX1, GAPDH, TFAP2C, TFAP2B, ANXA1, HSPA1A, TFAP2A, SULT1E1, CTDSP2
